Paper: PMC7683159
Source: Rummagene, which extracts columns of genes from supplementary tables. Genes are given as human symbols even where the study used another organism, and not in the table's order.

Column: 8897936.f1.docx-1-Gene
Caption: Supplementary Table 1. Association results of SNPs in SCUBE3 and SLE susceptibility. Supplementary Table 2. eQTLs of rs1888822  Click here for additional data file
Genes (7): TCP11, PPARD, ZNF76, SCUBE3, RPL10A, TAF11, DEF6
